Paper: PMC11979171
Gene lists read by software from the paper's tables and supplementary files (Rummagene). Names were converted to human gene symbols, whatever the organism studied; row order is not kept.

Column: fcell-13-1521336.nxml-TABLE_1-Genes
Genes (43): CYBB, DUOX1, DUOX2, FTH1, G6PD, GCLC, GCLM, GPX1, GPX2, GPX3, GPX4, GPX5, GPX6, GPX7, GPX8, GSS, HMOX1, IDH1, IDH2, KEAP1, ME1, ME2, MSRA, MSRB1, MSRB3, NOX1, NOX3, NOX4, NQO1, NRF1, PRDX1, PRDX2, PRDX3, PRDX4, PRDX5, PRDX6, SOD1, SOD2, SOD3, TXN, TXNRD1, TXNRD2, TXNRD3
